Paper: PMC9822106 (part 157 of 178)
Source: Rummagene, which extracts columns of genes from supplementary tables. Genes are given as human symbols even where the study used another organism, and not in the table's order.

Column: pcbi.1010761.s009.xlsx-Fib_GEMs-V2879
Genes (17): TFDP2, SOX4, ZNF562, CLCN5, TNFRSF8, COL6A2, AP1G2, ARK2N, ENC1, R3HCC1L, ZNF736, AMIGO2, THAP2, STK36, CSF2RA, METTL22, TRIM73

Column: pcbi.1010761.s009.xlsx-Fib_GEMs-V2880
Genes (17): RECQL, MMP10, LILRB3, RPS6KA5, MCAM, PPP1R12B, NDE1, WARS1, TYW5, PLB1, LRBA, PIEZO1, CDH23, MS4A7, MT1X, OXSR1, CDC42EP4

Column: pcbi.1010761.s009.xlsx-Fib_GEMs-V2881
Genes (16): TNFSF4, DISC1, PTAR1, MAFB, STEAP1, C5AR2, POM121C, NUP160, PAPOLG, PGBD4, PPP6R1, VPS39, SKIC2, INPP5B, C17orf67, PATJ

Column: pcbi.1010761.s009.xlsx-Fib_GEMs-V2882
Genes (18): ETFDH, TRIOBP, GHRL, RASSF6, PUS10, SPON1, ZNF628, FYRD1, TUBA1A, ZSCAN26, ADAM28, E2F5, MAP3K14, METRNL, ATP1B3, HERC3, AFAP1L2, PRKCH

Column: pcbi.1010761.s009.xlsx-Fib_GEMs-V2883
Genes (17): PAPPA, RAP1GDS1, PDGFRA, POLD4, POLR3A, GZMB, KLHL20, PPTC7, ZNF426, VIPR1, PHTF2, DUSP5, RNF146, KRT16, XRRA1, FABP3, NADK

Column: pcbi.1010761.s009.xlsx-Fib_GEMs-V2884
Genes (16): PRDM15, COX7A1, FILIP1, CDKN2D, SLC36A4, PAQR6, PPP1R16B, PTGS2, MYADM, MAP1LC3A, CHMP7, BGN, KDM2B, GAN, ATF3, ABHD18

Column: pcbi.1010761.s009.xlsx-Fib_GEMs-V2885
Genes (17): CMTR2, LAMA3, PRSS23, PAN3, ABHD18, IL7R, ALS2, CBX4, TMUB2, HERC6, TBKBP1, DNAJA4, FOSL2, UBE2G2, ITGA1, R3HCC1L, ARSA

Column: pcbi.1010761.s009.xlsx-Fib_GEMs-V2886
Genes (16): RNF38, ZNF155, MRNIP, AKAP7, STYX, COL19A1, MAGT1, WDTC1, TM7SF2, NFATC1, TUBB6, CORO1C, LY6D, PLA2G7, CDK17, CNFN

Column: pcbi.1010761.s009.xlsx-Fib_GEMs-V2887
Genes (16): THBD, MRPS31, CCDC191, ZNF180, CLCN5, TET3, ABCD4, GZF1, OGT, NQO1, IL11, AHI1, KCTD20, ZSWIM8, BKGD, MYL1

Column: pcbi.1010761.s009.xlsx-Fib_GEMs-V2888
Genes (15): STS, FPR2, KIAA1328, TNFRSF18, ZFYVE28, FBXW7, CHD7, SLC25A30, LPCAT1, FBXW8, LAYN, MYL9, MT1F, FEM1C, NDOR1

Column: pcbi.1010761.s009.xlsx-Fib_GEMs-V2889
Genes (18): RCAN1, KYNU, IGF2R, FZD10, ZEB1, G0S2, ZNF775, GMPR, CAPRIN2, AGTPBP1, DSE, LCAT, ADHFE1, HIP1, BCL2L1, SYT15, ZNF37A, CREBBP

Column: pcbi.1010761.s009.xlsx-Fib_GEMs-V2890
Genes (17): INPP5A, PAQR8, SPATA6, ZBTB20, MS4A7, CCNB1, CAV1, PHLDB3, ITPRIPL1, FMO5, TBX1, HASPIN, CXCL1, MKLN1, CKAP2, DUSP23, PIEZO1

Column: pcbi.1010761.s009.xlsx-Fib_GEMs-V2891
Genes (13): THADA, LDLRAP1, TMEM131L, CDK6, WDTC1, ZFP82, ZNF646, MSL2, BPGM, RFX5, UBE4B, TAOK1, MED15

Column: pcbi.1010761.s009.xlsx-Fib_GEMs-V2892
Genes (17): RBM22, PSMA6, ZSWIM1, LIX1L, COXFA4L2, PYGL, NOMO1, PANK4, GNB5, TXNIP, MMP17, PHAF1, KAT6B, SIN3A, DDX60, ERMP1, ZNF77

Column: pcbi.1010761.s009.xlsx-Fib_GEMs-V2893
Genes (15): ZNF48, PGBD4, HGF, UGDH, MXRA8, ABHD3, GRK5, GZMA, TIPARP, SLC35E2B, C9orf72, SPRR2E, SDC4, LRRC8D, GGA2

Column: pcbi.1010761.s009.xlsx-Fib_GEMs-V2894
Genes (15): SPTLC2, STK38L, EID3, LYST, ZNF507, SP3, ADGRG1, GALC, NAMPT, MIGA2, NR4A2, YLPM1, RAD17, ENO3, CWC22

Column: pcbi.1010761.s009.xlsx-Fib_GEMs-V2895
Genes (16): ZNF347, TRIM5, FAM117A, PPM1L, FEM1C, TTC21B, ARL8A, MCRIP2, MMEL1, PPP6R3, AHI1, ACER3, NPIPA1, ACBD4, SYT15, KRT80

Column: pcbi.1010761.s009.xlsx-Fib_GEMs-V2896
Genes (17): HINFP, RAB24, GCC1, CLCA2, SS18L1, PRPF3, ZNF839, PLK2, UBA1, KIF2A, DENND1A, SLC25A36, TSC22D1, MED29, TCEANC, SGSM3, TAF3

Column: pcbi.1010761.s009.xlsx-Fib_GEMs-V2897
Genes (15): CC2D1A, ZNF529, ZC3H7A, MTF1, ADPRH, RREB1, MCOLN2, SPRTN, CMTR2, BORCS6, KLRF1, GLCCI1, XIAP, DNAH1, PBX4

Column: pcbi.1010761.s009.xlsx-Fib_GEMs-V2898
Genes (18): LRRC37A2, NUSAP1, CASD1, STRN4, PIEZO1, H1-4, LYPLAL1, THAP6, H3C10, F3, ZNF76, TAMALIN, ZNF397, BTLA, VCL, SLC20A1, H2BC21, NFYA

Column: pcbi.1010761.s009.xlsx-Fib_GEMs-V2899
Genes (17): PRSS23, PUS10, FOXO1, ZNRF2, YJEFN3, IL6ST, COL15A1, ARSA, ARAP3, LINS1, SAMD8, BDP1, TUT1, KDM6B, POLH, HAUS3, SERAC1

Column: pcbi.1010761.s009.xlsx-Fib_GEMs-V2900
Genes (16): EVI5L, CES4A, L3MBTL3, HTRA3, SLX1A, MAST4, CD59, EIF5AL1, GNG2, TUBB2A, CATSPER2, DNAJC10, NCDN, TNKS, ZNF880, DDX3Y

Column: pcbi.1010761.s009.xlsx-Fib_GEMs-V2901
Genes (18): MTERF2, SERPINF1, CCDC170, STEAP2, DIP2A, CSF2RA, PHLDA2, NSUN3, TPK1, MAVS, DNHD1, PLOD2, EPHA4, CCDC152, PIM2, THADA, ZNF682, JAML

Column: pcbi.1010761.s009.xlsx-Fib_GEMs-V2902
Genes (17): NRDE2, ZEB2, ZNF318, GALNT6, NLRP3, PMS1, C5orf63, AMT, SLX4, CCDC50, KLK5, TOP3B, ITFG2, FAM199X, GAS7, NR3C1, MDM4

Column: pcbi.1010761.s009.xlsx-Fib_GEMs-V2903
Genes (17): PRKD3, DOCK10, GMIP, IER5, STARD9, CGRRF1, ZNF280C, ZNF83, KLHDC7B, TNXB, TUBGCP4, APPL1, ATAD2, SMAGP, TIGD7, A2M, GPRIN3

Column: pcbi.1010761.s009.xlsx-Fib_GEMs-V2904
Genes (18): DDIT3, QTMAN, STX12, LYNX1, PPP4R3B, MIGA2, FAM117B, IPMK, PCDH1, PDGFRB, CSF2RA, GADD45B, USP20, NINJ2, CNPPD1, VPS53, KLF8, ZNF302

Column: pcbi.1010761.s009.xlsx-Fib_GEMs-V2905
Genes (13): USF1, CYB561D1, FKBP4, LIN7A, RAB27A, CNN3, MAPK11, ARHGAP11B, ZBTB11, POGLUT1, KIAA0586, UVSSA, ZBTB14

Column: pcbi.1010761.s009.xlsx-Fib_GEMs-V2906
Genes (18): TRPM7, ITFG1, VPS8, IL6, ITGAX, AP5M1, WWC3, ZNF546, SCAI, HERC4, EXD3, ARL8B, GTF2IRD2B, NAALADL1, SCAPER, KLHL20, ZNF761, PRRT3

Column: pcbi.1010761.s009.xlsx-Fib_GEMs-V2907
Genes (14): NUP58, HAGHL, CXXC5, KCTD18, PABIR2, ARSB, CAPN7, ACSS1, ZNF417, PMEPA1, HELB, DST, SERF1A, EMSY

Column: pcbi.1010761.s009.xlsx-Fib_GEMs-V2908
Genes (19): FZD3, MAFB, PGPEP1, ZNF74, TUBA1A, NOD2, LMCD1, AGTPBP1, ZNF784, ZNF101, ZNF417, TCTN3, DCAF16, APC, ZNF335, SYK, FURIN, POGLUT1, CCN2

Column: pcbi.1010761.s009.xlsx-Fib_GEMs-V2909
Genes (16): FAP, MBD6, USP35, TMEM204, ACAA2, SCG5, HS3ST3B1, ZFP91, WNT10A, CTBS, NINL, RASSF7, EPB41, H2AZ1, SPTY2D1, QTGAL

Column: pcbi.1010761.s009.xlsx-Fib_GEMs-V2910
Genes (17): OAF, SCGB3A1, MCRIP2, TLR5, KLHL21, CKS2, LYPD3, CTBP2, TUBGCP5, MSL1, PTPN22, SNX9, TGFBR1, MGRN1, SNAPC4, FAM167B, ZBED2

Column: pcbi.1010761.s009.xlsx-Fib_GEMs-V2911
Genes (16): HSPA1B, PRMT9, KLHL21, SESN2, KRT6B, CDK5RAP1, LENG8, F3, ZFYVE28, ITFG2, SIN3A, NDRG1, PRKCD, MCM3AP, C6orf132, PDE7B

Column: pcbi.1010761.s009.xlsx-Fib_GEMs-V2912
Genes (17): FMNL3, ZNF134, ZBTB22, SPRR1B, RFWD3, SERPINB3, CHERP, NCALD, OXR1, OPRL1, TUBGCP5, PURA, DAPK1, MED13, APLNR, NR4A1, USP18

Column: pcbi.1010761.s009.xlsx-Fib_GEMs-V2913
Genes (17): OLFML3, LARP4B, SNIP1, ZFP90, PLAT, CDKN1A, ZDHHC17, RPTOR, PHC1, GK5, ZNF701, LTO1, TMEM255B, ANKH, SERPINA1, ANO6, FRS3

Column: pcbi.1010761.s009.xlsx-Fib_GEMs-V2914
Genes (17): RCN3, MOSPD2, DNAJC13, NFATC1, ITGB6, ZNF799, CACNA2D3, HACD4, FNDC3B, STAT5A, TIGD1, TRAF5, NUDT7, COL9A3, ZFYVE28, USP33, CREB3L2

Column: pcbi.1010761.s009.xlsx-Fib_GEMs-V2915
Genes (19): APOM, DGKD, ZNF18, RNF113A, MTMR12, MTMR9, MTA2, NFATC1, SLC7A6OS, PM20D2, PLBD1, HUS1B, SLC45A3, CXCL6, GOLGA8Q, GTSF1, ETFBKMT, ZNF347, ARRDC2

Column: pcbi.1010761.s009.xlsx-Fib_GEMs-V2916
Genes (17): MSL1, NPRL3, NBAS, QSOX1, FRAT1, CYB5D1, CD302, ZNF829, PIGM, LRRC7, RHOBTB3, PDE7A, FBXL4, SHTN1, PUM1, PCBP3, TFPI

Column: pcbi.1010761.s009.xlsx-Fib_GEMs-V2917
Genes (17): METTL16, DSC3, GPM6B, ST3GAL5, ZNF600, PFKFB4, ZNF589, ANKRD17, GARIN2, NBPF14, CMPK2, USP11, SEMA3A, DUSP14, CCAR2, MTMR11, PDE1B

Column: pcbi.1010761.s009.xlsx-Fib_GEMs-V2918
Genes (18): TSPAN1, GTF2H2C, CFAP20, PPP1R10, ZNF586, HUS1, ACTN1, YTHDC2, PURB, BEX2, COX7A1, CLDN14, RAF1, ZNF236, SLC2A14, NEU3, RALGAPA2, ARMH3

Column: pcbi.1010761.s009.xlsx-Fib_GEMs-V2919
Genes (17): RAI14, KRT6A, SMIM8, IPO8, ADAM12, TRRAP, ZNF84, PIK3R3, WBP1, SDR16C5, KMT5C, ARL5B, ACAP3, CNOT10, LSR, MAN2A2, DCAF5

Column: pcbi.1010761.s009.xlsx-Fib_GEMs-V2920
Genes (16): PDE4DIP, UBXN2A, PANK4, IFI6, PTTG1, SLX1A, ZNF787, ZNF654, ITGAE, RAB3D, AGGF1, ATP6V0A2, SSX2IP, RIN2, PANK2, RIPK3

Column: pcbi.1010761.s009.xlsx-Fib_GEMs-V2921
Genes (16): CALML5, VPS13A, ETFDH, HEATR1, PARP10, CRLF3, C1GALT1, CEP57, MASP1, LMTK1, APBB3, AP2B1, ZNF540, RRAGB, SLC36A1, DGCR2

Column: pcbi.1010761.s009.xlsx-Fib_GEMs-V2922
Genes (17): ABHD18, PIEZO1, ZNF77, FAM184A, ZNF766, PNP, RAMP3, CCDC91, FLVCR1, PIK3R1, NMB, MEF2A, MIA3, TMCO6, TCEANC, PURB, CAMK1

Column: pcbi.1010761.s009.xlsx-Fib_GEMs-V2923
Genes (16): MON1B, PNPT1, MAP3K3, HCFC2, ANAPC1, PM20D2, VCPKMT, ZNF844, MKLN1, ZNF571, ATP13A3, PRRC2B, SOCS2, WDR54, ERN1, NKD2

Column: pcbi.1010761.s009.xlsx-Fib_GEMs-V2924
Genes (17): PLAGL1, HSPA1A, SLC37A3, IL12RB1, MAP1LC3A, DICER1, TUBGCP6, ENC1, GAPVD1, CCL4, DMXL1, ZNF529, C1S, WRN, DOCK2, MED14, BATF

Column: pcbi.1010761.s009.xlsx-Fib_GEMs-V2925
Genes (16): CYRIA, ISLR, MRTFB, GABPA, ST8SIA4, ELK3, ZNF675, ZFYVE27, PYROXD2, FBN1, ZNF766, MYO5A, CLEC14A, RNF24, RALGDS, NAPB

Column: pcbi.1010761.s009.xlsx-Fib_GEMs-V2926
Genes (17): ZNF14, CD96, TUBB6, ZNF524, SEMA6A, FBXO33, VCAM1, TMEM106B, NEMP2, S1PR3, KCTD21, HENMT1, OGFRL1, ECHDC2, DAPL1, SLC16A10, CXCL11

Column: pcbi.1010761.s009.xlsx-Fib_GEMs-V2927
Genes (15): ANPEP, ZBTB48, NEMP2, IER5L, CLCN6, NUP107, MTRFR, UQCC5, ZBTB37, USP10, SNX30, ARID3A, EDRF1, UBA1, GBP1

Column: pcbi.1010761.s009.xlsx-Fib_GEMs-V2928
Genes (17): CEP290, ZNF398, CCDC126, ABCG1, TBC1D31, BORCS5, CHIC1, VAMP4, AKNA, ATXN1L, SH3BP2, PRIMPOL, NRL, HERC2, NTHL1, TSPAN1, H4C5

Column: pcbi.1010761.s009.xlsx-Fib_GEMs-V2929
Genes (16): PPP1R3B, IL12RB1, HEATR3, IL24, NEU3, DPY19L3, ZFR, TTC7A, OSGEPL1, RHOT1, THUMPD1, F8, CCDC88B, GPR68, OAS1, SP140L

Column: pcbi.1010761.s009.xlsx-Fib_GEMs-V2930
Genes (18): SUSD6, H4C5, U2AF1L4, CCDC7, SCAPER, TMEM170A, SDE2, RASGRP1, DMXL1, ACAA2, ZNF410, FBN2, SERPING1, PGD, RAB24, TFCP2, RSKR, TMEM135

Column: pcbi.1010761.s009.xlsx-Fib_GEMs-V2931
Genes (18): CLDN15, MCM9, TSPAN5, ZNF875, SKI, GAB2, ULK3, CD6, MORC3, RABEP2, VEGFA, ERMP1, CCDC180, R3HCC1L, DRAM1, AMDHD2, PRR5L, BEND7

Column: pcbi.1010761.s009.xlsx-Fib_GEMs-V2932
Genes (17): FAM117B, SIMC1, ARAP1, TUBB4B, CAMK2D, XPO6, EID3, MYBL2, FBXO28, CDK19, CYBRD1, NR2C1, RAPGEF6, RBM15, DMAC2L, PANK3, TTC21B

Column: pcbi.1010761.s009.xlsx-Fib_GEMs-V2933
Genes (14): POLRMT, SMAGP, THBD, BAHD1, ZNF440, TLNRD1, ASXL2, PFKFB3, KLHL24, S100A16, HK2, MON2, TBK1, C6orf132

Column: pcbi.1010761.s009.xlsx-Fib_GEMs-V2934
Genes (19): ZNF780B, CLOCK, F8A3, KLHL25, RCAN1, PCBP3, KAT6A, MRE11, GNG7, ZNF467, SYCE1L, AGER, TMEM87B, KLHL18, MVB12B, ZNF518A, CEBPD, CLK4, CAMK2G

Column: pcbi.1010761.s009.xlsx-Fib_GEMs-V2935
Genes (19): SRGAP2, ATXN7L2, GTF2H2, ICE2, OLFM2, TRAPPC10, NMB, ZNF841, LYZ, METRNL, FLCN, TYW5, CDKN2D, TUBD1, CCDC184, PPP4R3B, SLX4, CHN1, FCRLA

Column: pcbi.1010761.s009.xlsx-Fib_GEMs-V2936
Genes (17): CA11, COL9A3, PRDM1, DCTN4, MCTP1, CEP128, ZNF721, ABR, PTGER4, PTBP2, AGA, FCHSD2, NAPB, CLMN, KIF13B, C19orf38, RPRD1B

Column: pcbi.1010761.s009.xlsx-Fib_GEMs-V2937
Genes (15): RIF1, ANKRD13A, PIM2, CREB1, PTAFR, WDR83, NAPEPLD, GBP1, TRAPPC9, SLFN12L, HMG20A, MTMR12, ENO2, ABR, ADAM15

Column: pcbi.1010761.s009.xlsx-Fib_GEMs-V2938
Genes (17): TRMT10C, TMEM176B, CTSB, ITGB6, AGFG2, SLC39A10, JARID2, CEACAM6, PPP1R9B, THAP2, SLC71A2, SOD3, H2AC20, NLK, NR2C2, JADE1, MPHOSPH9

Column: pcbi.1010761.s009.xlsx-Fib_GEMs-V2939
Genes (16): CALHM2, PODXL, TMEM80, TTPAL, FBXO41, CFH, PHLPP2, FSCN1, CHORDC1, ARHGEF6, MCRIP2, ZNF251, STAM, DCAF15, ACKR1, THUMPD1

Column: pcbi.1010761.s009.xlsx-Fib_GEMs-V2940
Genes (16): BLM, TMEM170B, CEBPD, MMP1, ARHGAP11B, ZNF587, TIFA, TSPAN1, DHRS1, GMFB, MRE11, BDKRB2, WDR54, ARHGEF7, EVI5, XPO6

Column: pcbi.1010761.s009.xlsx-Fib_GEMs-V2941
Genes (18): TAS2R14, EPS8, TNFRSF1B, ZNF141, SPRY1, SMIM1, ZBTB33, ZNF101, CCDC146, ANKS1B, METTL16, SSX2IP, PPIL2, EEIG1, GBP3, HEXIM1, CYP1B1, PIK3AP1

Column: pcbi.1010761.s009.xlsx-Fib_GEMs-V2942
Genes (15): HSPA6, HVCN1, TTC32, MFHAS1, RNF122, BST1, CCDC159, MADD, SLC16A13, FICD, VILL, DNAJC13, ANKRD37, PDS5B, OLFML2A

Column: pcbi.1010761.s009.xlsx-Fib_GEMs-V2943
Genes (16): ZNF544, RDH11, CASD1, RASGRP1, RTKN2, ZNF786, DDX51, TBC1D20, S100A14, ZNFX1, MKNK2, ZBTB7B, BEX4, ANKRA2, HEY1, PHF21A

Column: pcbi.1010761.s009.xlsx-Fib_GEMs-V2944
Genes (16): ZNF814, CPNE2, SUGCT, NPRL3, DSC2, ISLR, SCYL2, GDPD1, MBTD1, SLC35E2B, CD55, SNAPC1, NBPF9, WWP2, ZNF181, KIF21A

Column: pcbi.1010761.s009.xlsx-Fib_GEMs-V2945
Genes (15): TPM2, SAXO6, TRIM35, CCDC32, HOOK3, AK9, VTI1A, TSPOAP1, ZNF14, ZNF568, CCL20, KIF22, DGKE, PPP1R15B, MRPL10

Column: pcbi.1010761.s009.xlsx-Fib_GEMs-V2946
Genes (15): YTHDC2, ZNF821, PDE6B, FKBP4, FUCA1, FAM174B, COL9A3, SLC51A, CD72, SPIN4, INPP5F, TPK1, GRK5, CASP2, PWWP2A

Column: pcbi.1010761.s009.xlsx-Fib_GEMs-V2947
Genes (17): NPL, CASP10, RPRD2, ALPK1, PRSS8, BEX3, GMEB1, SENP1, MAP2K7, PTPN12, NGDN, TPCN1, VWF, MVD, RXRA, ENC1, NUDT17

Column: pcbi.1010761.s009.xlsx-Fib_GEMs-V2948
Genes (18): VIM, TSLIG2, SPRR2F, HHAT, ITPRIPL1, ATP1B3, PECR, QSOX1, RAMP3, ZNF124, LIX1L, GCNT4, CAPS, SGK1, MICU2, ARID3A, KAT7, SPATA2L

Column: pcbi.1010761.s009.xlsx-Fib_GEMs-V2949
Genes (16): RAB33B, BEX2, TSC22D2, PIEZO1, OGG1, CASP10, PEX1, LPCAT1, ZNF845, ENC1, SUPV3L1, CHST2, BCDIN3D, ACAT1, SYNE1, EIF5AL1

Column: pcbi.1010761.s009.xlsx-Fib_GEMs-V2950
Genes (16): FBXW8, METAP1D, CRIP2, MCF2L2, GJB6, ATF7IP2, FGFR1, ADIRF, PIK3CB, FBLN1, CPSF7, AEBP2, ADM, TMEM116, ST6GALNAC6, CENPC

Column: pcbi.1010761.s009.xlsx-Fib_GEMs-V2951
Genes (17): MED15, PSPC1, GLMN, IL4R, USPL1, FAM91A1, TNFSF12, CDH23, CWC22, C5orf63, PECR, CYB561D1, NFIB, ZNF571, KLRC1, SLC4A7, SYCE1L

Column: pcbi.1010761.s009.xlsx-Fib_GEMs-V2952
Genes (16): HFE, KICS2, ZSWIM8, KIF21A, ANAPC1, WDR48, FGFBP3, WDR82, EVI5, ZNF350, CSF2RB, OPRL1, ZNF765, SERPINB7, MRI1, ZNF383

Column: pcbi.1010761.s009.xlsx-Fib_GEMs-V2953
Genes (17): DBF4B, NEXN, PLBD1, C2orf68, MAN2B1, TTC39B, CSF2, KBTBD7, BOLA2B, TLK1, ARHGEF26, MTMR6, KDM7A, CA9, UBXN2A, IGF2, PYROXD1

Column: pcbi.1010761.s009.xlsx-Fib_GEMs-V2954
Genes (19): SH3BP2, LYSMD3, ZNF414, GIGYF1, TUBE1, MAN2C1, ANKRD36C, TXNDC16, MICU2, MSI2, TANGO6, TMCC3, AJM1, KDM6A, KCNK5, CAPN3, SIN3B, EMILIN2, WASHC1

Column: pcbi.1010761.s009.xlsx-Fib_GEMs-V2955
Genes (19): SOCS7, ZNF517, NHSL2, CAPS, EMILIN1, LRIF1, MLLT10, MYCT1, LPCAT1, CENPC, STX3, TTC33, PRIMPOL, ETFBKMT, SHTN1, RBBP5, COP1, IRF2BPL, ZNF786

Column: pcbi.1010761.s009.xlsx-Fib_GEMs-V2956
Genes (18): ZNF395, ZRSR2, ITGA6, RAF1, CRKL, EPB41, SPMIP8, KAT2B, ZNF845, NFKB1, CD101, CD300A, EHMT2, DPYSL2, PTGER2, IGFL2, SNAP47, NR2F2

Column: pcbi.1010761.s009.xlsx-Fib_GEMs-V2957
Genes (16): FBXW8, MLYCD, MTO1, CISH, MROH8, ZBTB4, FUT8, ZNF331, FXYD6, FBLN2, TSPAN13, PXYLP1, TSPAN5, PPM1D, ENDOV, EXOC2

Column: pcbi.1010761.s009.xlsx-Fib_GEMs-V2958
Genes (15): FBXO41, PFKFB3, TAF4, TRIM11, ERRFI1, BRPF3, CST1, CCDC88A, FHIP2B, CBX4, YY2, NBPF20, PTPRG, UBR3, SUZ12

Column: pcbi.1010761.s009.xlsx-Fib_GEMs-V2959
Genes (16): KLF4, NPDC1, STEAP2, SLC39A10, ZNF432, DENND1A, BMAL1, CXCL6, ZFPM1, TMLHE, TRIM59, ZFAND4, S1PR2, PTGER4, GPRC5A, GPM6B

Column: pcbi.1010761.s009.xlsx-Fib_GEMs-V2960
Genes (17): SLFN11, TULP4, BLK, MAOB, BIRC3, H4C8, KLF9, VPS36, BEX4, LSM14B, ZEB2, CYB561D1, FRY, TXNIP, SLK, BLOC1S3, PUM1

Column: pcbi.1010761.s009.xlsx-Fib_GEMs-V2961
Genes (18): ZNG1B, SDR42E2, AKAP7, ZMIZ1, GALC, SUSD1, PLXNA3, RSAD2, CNTRL, TOR1AIP2, PIAS2, PDGFA, CREB3L2, SNN, RHPN1, VTI1A, INPP5A, RAB31

Column: pcbi.1010761.s009.xlsx-Fib_GEMs-V2962
Genes (18): ZNF324, NEFL, BCO2, BMP2K, TBC1D9, KCNK6, MAP1LC3A, KIAA0825, CCDC184, TRIM46, SGTB, MAFB, IFITM3, MEF2A, ZNF841, LRBA, SNX14, GPAT4

Column: pcbi.1010761.s009.xlsx-Fib_GEMs-V2963
Genes (18): SLC35E2B, TMED8, ZNF726, TRAPPC8, LMCD1, STEAP1, ZNF354B, MYEF2, ZNF445, KPNA5, SPTLC2, LAPTM4A, FYRD1, FLOT2, BNC2, DENND1B, CCP110, ZNF540

Column: pcbi.1010761.s009.xlsx-Fib_GEMs-V2964
Genes (16): ZNF224, RASA2, MRPL53, GNG2, FASTKD5, SEMA7A, KLK10, CCDC180, ZNF230, TSPAN13, USP36, ANKHD1, ZNF467, CTBP1, PLXDC2, CHRNA1

Column: pcbi.1010761.s009.xlsx-Fib_GEMs-V2965
Genes (17): PLB1, QTMAN, LRRC37A2, MAN1A1, SSH1, H3C10, ZNF668, LRRC7, RC3H2, MYL1, POFUT2, MIDEAS, IL13RA1, CXCL16, CCDC88B, PYGL, PRR5

Column: pcbi.1010761.s009.xlsx-Fib_GEMs-V2966
Genes (16): CSF2, UBOX5, SOX4, NBPF19, CD5, CDC42EP3, ZFX, ANKRD36, NDST2, FADS3, ETV2, MMP10, FHIP2B, CCNA2, KLF4, ZSCAN25

Column: pcbi.1010761.s009.xlsx-Fib_GEMs-V2967
Genes (17): FBXO34, LGALS7B, BAG3, TRIB2, METTL15, ZKSCAN8, SHLD1, PRKAR2B, TUBGCP4, TENT5C, TRIM11, SERPING1, KIAA1958, LETM2, SCYL2, FBXL3, MYO6

Column: pcbi.1010761.s009.xlsx-Fib_GEMs-V2968
Genes (17): SCAMP1, GSAP, FOXO4, ETV1, H6PD, AKAP17A, RNF24, SPG11, RAB11FIP4, TFPI, MTRFR, AGFG2, SLC2A3, ZEB1, ASXL2, TPCN2, MFAP2

Column: pcbi.1010761.s009.xlsx-Fib_GEMs-V2969
Genes (15): ZSCAN16, RAP1GDS1, WWP2, NUP98, TMEM168, ASAP1, ZNF184, DFFB, DLG1, RPS6KA5, FAM117B, BAZ2B, OXNAD1, KCTD21, RNF135

Column: pcbi.1010761.s009.xlsx-Fib_GEMs-V2970
Genes (18): EPS15L1, KANSL1, ARK2N, UBXN7, PLXNC1, SLA, VPS41, ABCA2, RP2, EMP1, USP32, MLLT3, XPO6, AKAP8L, MMP25, BTAF1, NRIP1, PABPC1L

Column: pcbi.1010761.s009.xlsx-Fib_GEMs-V2971
Genes (16): DENND2D, SIMC1, CLDN15, CCL3, PIGG, MON1B, MAPKAPK2, TRIM46, TNNT1, CAMTA2, INPPL1, GMFB, TRAPPC9, DPF3, KRABD2, KMT2B

Column: pcbi.1010761.s009.xlsx-Fib_GEMs-V2972
Genes (18): TBC1D31, KMT5B, PDK3, COL6A1, TMEM255B, ZNF708, FAM53C, RGS18, NPC2, IFNG, FMO4, PHF2, NPC1, STEAP2, SH3YL1, PNPLA8, JARID2, PAQR7

Column: pcbi.1010761.s009.xlsx-Fib_GEMs-V2973
Genes (17): RAB33A, BRICD5, FOXJ3, FKBP4, PLEKHA2, ZMYM5, CHCHD6, SLPI, RBKS, ZNF707, RAB13, TRIM73, ENC1, BHLHE40, JADE2, PRSS27, COX7A1

Column: pcbi.1010761.s009.xlsx-Fib_GEMs-V2974
Genes (18): TRMO, DGCR2, CALHM2, SSX2IP, TMEM60, PRDM15, TMEM229B, CEP192, TUBB4B, IKZF4, CDK11B, TOPORS, NPIPB5, ZBED5, SGSM3, STK26, SLC10A7, FBXW11

Column: pcbi.1010761.s009.xlsx-Fib_GEMs-V2975
Genes (18): URGCP, PDPR, NECTIN2, PDE9A, TBC1D4, CDKAL1, SETDB2, AP3M2, HAS2, ACSM3, MPZL2, NBN, CDHR3, SYK, NECAP1, KLHL8, MCOLN2, DEFB1

Column: pcbi.1010761.s009.xlsx-Fib_GEMs-V2976
Genes (18): RBMXL1, KLHDC10, MTFP1, OPA1, NT5C3A, MYBL1, SCAI, MAN2A1, PIK3R5, KIF1B, USP7, MID1IP1, FBLN5, STAU2, DNAJB1, RBM27, NUDT19, TENT5A

Column: pcbi.1010761.s009.xlsx-Fib_GEMs-V2977
Genes (15): RAB13, PDE7B, CLEC4A, CHMP6, AZI2, SNRNP48, ATP10D, SPINT2, NPIPA1, ELP2, FAM184B, RASSF4, E2F5, ATXN7L3B, RFWD3

Column: pcbi.1010761.s009.xlsx-Fib_GEMs-V2978
Genes (19): ATXN7, ZNF700, B3GNT7, ZSCAN5A, NAA25, KIFC2, PIGM, PDGFRB, TMEM91, RCBTB1, FST, WDR6, PIF1, PLCL2, UBXN11, VEGFA, AMMECR1, PARP4, LTB

Column: pcbi.1010761.s009.xlsx-Fib_GEMs-V2979
Genes (18): F5, KLHL8, APOA1, DYRK1B, ITPRIPL1, CUL4A, CFD, NAP1L3, EAF1, PRKCE, THRA, NPEPL1, CAV2, WDR26, ERCC5, PSEN1, NOTCH2, ITPRIP

Column: pcbi.1010761.s009.xlsx-Fib_GEMs-V2980
Genes (16): RARRES2, ZNF527, TCFL5, SMAGP, MATN3, TRRAP, ZDHHC7, COL4A2, AKAP17A, CFAP410, ARHGAP19, RIC8B, TBCCD1, KLK5, ELK4, SLC37A3

Column: pcbi.1010761.s009.xlsx-Fib_GEMs-V2981
Genes (15): SMNDC1, ESM1, KIF21A, RNF169, NAA25, MAP4K5, APOC1, HMG20A, RAB13, GREM1, MED17, CCND2, ZNF671, C1orf56, DSG3

Column: pcbi.1010761.s009.xlsx-Fib_GEMs-V2982
Genes (16): MEX3C, PPP1R14B, FOXK1, CCDC82, TMEM63A, INSIG1, PBRM1, KIF3A, CDK13, USE1, SNX22, STAMBPL1, ZNF529, GSK3B, RRP12, ZNF510

Column: pcbi.1010761.s009.xlsx-Fib_GEMs-V2983
Genes (18): OSBPL5, ZNF182, EPS8, EPM2AIP1, LGALS1, SYK, RNF146, HSPA1A, AEBP1, SYNM, LEPR, CYP3A5, EZH1, FMNL3, XIAP, NFX1, HECTD4, ICOSLG

Column: pcbi.1010761.s009.xlsx-Fib_GEMs-V2984
Genes (16): KLC1, IL13RA2, GAN, XRCC4, DNAJA4, DGAT2, KLF8, COQ7, PGM2L1, ASB1, MT1X, DBF4B, PTGR3, BACE2, ADPRH, BMP2K

Column: pcbi.1010761.s009.xlsx-Fib_GEMs-V2985
Genes (15): SH2B2, DES, ADPRM, SYNE1, MYOM2, GADD45B, DEFB1, SEMA4F, SPHK2, KLRF1, CCN1, PFKFB4, IER5, SENP3, PPP1R10

Column: pcbi.1010761.s009.xlsx-Fib_GEMs-V2986
Genes (16): CNOT4, DNASE1, SARM1, STEAP2, DAGLB, FOXO1, TMEM260, SKIC3, RBM41, UPF3B, RSKR, NR2C1, RPS3, SBNO1, GDF15, SEC23A

Column: pcbi.1010761.s009.xlsx-Fib_GEMs-V2987
Genes (18): DUSP1, NCF4, PERP, PCGF3, ANKS1B, CNN3, TYW5, TIA1, MTA2, RAB1B, RLF, ARAP2, ITGA9, APMAP, RPA1, KPNA5, SETD1A, COL10A1

Column: pcbi.1010761.s009.xlsx-Fib_GEMs-V2988
Genes (18): MXRA8, ATP2B1, PIK3CA, INPP5B, CXCL11, NBPF10, ZNF548, XYLT2, ZBTB26, METTL4, ERAP1, RABGEF1, ZNF592, KIF21B, RAP1GDS1, ANKRD44, NPIPB4, DENND2C

Column: pcbi.1010761.s009.xlsx-Fib_GEMs-V2989
Genes (17): RAB11FIP2, ING5, KLHL21, PHTF2, ZNF654, COX18, BTLA, TMEM255B, FAM13A, MT1E, TLE3, DCLRE1C, SLFN12L, UBLCP1, ECE1, USP33, CYYR1

Column: pcbi.1010761.s009.xlsx-Fib_GEMs-V2990
Genes (16): ASGR1, UACA, SLC26A11, APPL1, TRAPPC11, MT1E, PLAC9, IER2, RPS6KC1, PHLDA1, TAF1A, NR3C1, ATF7IP, SHLD2, PHF12, RAD54L2

Column: pcbi.1010761.s009.xlsx-Fib_GEMs-V2991
Genes (16): NFIB, B3GNT7, PTTG1, USE1, PLPP1, PPP2R2B, FGD2, GEMIN7, ZNF217, HSDL1, CCNL2, RESF1, SERPING1, DGAT2, SLC38A12, ACER3

Column: pcbi.1010761.s009.xlsx-Fib_GEMs-V2992
Genes (17): LYPLAL1, ZNF583, HYPK, ABHD14A, LBH, LARP4B, OPA1, C2orf42, CSF3, ICAM1, RABL2A, ZNF644, DDX60, ARL17A, RMND5A, ZNF699, C15orf40

Column: pcbi.1010761.s009.xlsx-Fib_GEMs-V2993
Genes (15): ZNF669, CCL2, AKR1C2, MAP3K7, FOXK2, CDH5, KDM4B, ATF3, S100A14, ZNF350, CBL, SESN2, KLHL25, PHC1, JOSD1

Column: pcbi.1010761.s009.xlsx-Fib_GEMs-V2994
Genes (17): ZNF529, WDR89, ZNF606, OCLN, LBH, STX11, USP24, SRD5A3, PLTP, PIDD1, DCUN1D1, DUSP1, TIAM1, NFX1, FBXL17, RBM43, ANKDD1A

Column: pcbi.1010761.s009.xlsx-Fib_GEMs-V2995
Genes (16): ARSD, MFGE8, PDIK1L, PDE7B, DYRK1A, TAGLN, TMEM244, CCL5, RAD54L2, GEMIN7, B3GNT7, WDR11, CRTAM, CD19, TXNRD1, SMKR1

Column: pcbi.1010761.s009.xlsx-Fib_GEMs-V2996
Genes (18): RBM47, SENP7, MTM1, EIF5A2, RAP1GAP2, SMPDL3A, TTC21A, RASA1, RPUSD2, TUBGCP4, DENND5A, LPAR2, PXN, TMEM60, MT2A, SMOX, DDX60, CRISPLD2

Column: pcbi.1010761.s009.xlsx-Fib_GEMs-V2997
Genes (15): CXCL5, MIDEAS, TUBB2A, SNX27, TMEM107, UBR3, ACAD8, CRLF3, SNIP1, ACOT7, SH3TC1, ZNF468, PRXL2A, MAN2B1, C15orf40

Column: pcbi.1010761.s009.xlsx-Fib_GEMs-V2998
Genes (15): ISLR, PROCA1, OGFRL1, EGLN3, EDN2, NLRX1, GPR155, IRS2, MLKL, P4HA1, ITCH, EMP1, ARL17B, FAM184A, EXOG

Column: pcbi.1010761.s009.xlsx-Fib_GEMs-V2999
Genes (17): CACNB1, CRYZL1, ITGB4, MEPCE, MMP19, GBP1, RAB33B, RNF122, LGALS7, SMARCA2, KLHL3, CRTC2, HEMK1, NR2F2, KDM5D, SCYL3, NPRL2

Column: pcbi.1010761.s009.xlsx-Fib_GEMs-V3000
Genes (16): VAV3, ZNF548, APOBEC3G, CLCA2, ARHGEF2, ICA1, ZFX, AGO2, TMEM161B, ZEB2, ZNF644, ARL11, OTULINL, ZSCAN5A, TGFBI, NOSTRIN

Column: pcbi.1010761.s009.xlsx-Fib_GEMs-V3001
Genes (15): AFAP1L2, TBC1D14, ZNF16, UBE4B, RGS16, PLAG1, CPNE5, DMXL2, CASS4, C2orf69, ZNF426, PDE4DIP, KLF9, PRR14, ENG

Column: pcbi.1010761.s009.xlsx-Fib_GEMs-V3002
Genes (17): PIGM, MCM9, DOP1A, RNF19B, AGR2, ZNF527, DUSP22, ZNF41, TMOD2, GOLGA8Q, ISLR, ADGRG1, ZNF780B, RGS16, ZNF333, CTSO, NFE2

Column: pcbi.1010761.s009.xlsx-Fib_GEMs-V3003
Genes (16): SOSTDC1, ZNF385A, TMEM229B, CHRNB1, CKM, CHST15, DOCK9, ST3GAL6, SENP6, ERAP1, WIPF3, FSAF1, ARNT, PTER, HELLS, PHF7

Column: pcbi.1010761.s009.xlsx-Fib_GEMs-V3004
Genes (18): PAPOLG, ZBTB20, ME2, DYNC2I1, KRT86, ZNF638, TIMP1, MAFF, RDH10, ULK2, PPM1A, SOAT1, AP1M1, SSH1, TRIM21, RLN1, LMO2, TAS2R4

Column: pcbi.1010761.s009.xlsx-Fib_GEMs-V3005
Genes (15): RAB33B, PRSS23, MAP1A, SLC24A1, FCMR, ARB2A, GOLGA4, NREP, ZNF324, CPVL, ITGA1, SEPSECS, ARHGEF6, FAABTP, YPEL1

Column: pcbi.1010761.s009.xlsx-Fib_GEMs-V3006
Genes (18): GRN, ZNF773, APOC1, RPS6KA3, SDR16C5, KIAA1958, SLC17A5, ZNF431, GTSF1, HES1, DRAM1, SCAMP1, STAT6, ANKRD42, PIK3CD, DIABLO, S100A13, COQ7

Column: pcbi.1010761.s009.xlsx-Fib_GEMs-V3007
Genes (17): UBE2V1, PDE4A, MPRIP, CSNK1G3, CLDN5, GMFB, ARMC2, GXYLT1, EIF5AL1, USP10, RAD51B, SPATA33, DHX34, GSAP, USP35, NOMO3, NHERF2

Column: pcbi.1010761.s009.xlsx-Fib_GEMs-V3008
Genes (16): PIAS2, ZNF615, TBC1D2B, ACKR1, SPATA20, DDX60L, CCP110, SNAI2, FBLN1, CYSRT1, DNASE1, AGO4, TSPAN4, BPGM, AGK, EED

Column: pcbi.1010761.s009.xlsx-Fib_GEMs-V3009
Genes (19): BCL9L, SLC49A3, CDKN1A, TMEM91, ARHGEF40, ZNF347, SLC25A40, TMEM191B, AHCYL2, POLH, COL6A3, NUDT17, GCLC, HOXB4, CAPN3, ITGAE, ZNF524, TNFAIP2, STXBP4

Column: pcbi.1010761.s009.xlsx-Fib_GEMs-V3010
Genes (15): ZBTB20, RNF135, APBA2, VPS50, TRAPPC8, KIN, TTYH3, SLC60A2, CKAP4, KCNE4, GPR68, PPM1M, ELF4, PIGA, C19orf33

Column: pcbi.1010761.s009.xlsx-Fib_GEMs-V3011
Genes (15): ECE1, ZMYM5, PDGFD, RIN3, EAF2, ALDOC, ARHGEF3, RUNX3, CALD1, GALNT1, UGDH, ADA, TBC1D4, IRAK4, CCL4L2

Column: pcbi.1010761.s009.xlsx-Fib_GEMs-V3012
Genes (18): CSAD, ARIH1, IP6K1, NMT2, PARD6B, HERC4, IPMK, SPON2, SPATA33, PATL2, PCDH9, BEST1, IGFLR1, ZNF891, CNNM3, CCDC97, CYP1B1, ADARB1

Column: pcbi.1010761.s009.xlsx-Fib_GEMs-V3013
Genes (17): CNEP1R1, LGALS7, KIF20B, RGS9, AUTS2, DPF2, ACAT1, ADA2, CDHR3, SPEN, H1-2, SOCS3, ERCC6L2, TRAPPC10, PKIB, YTHDF1, PXYLP1

Column: pcbi.1010761.s009.xlsx-Fib_GEMs-V3014
Genes (15): NPAT, RIPOR2, RHOQ, CFL2, ZNF668, DNAJA4, QRICH1, ETV3, TRIM14, KIAA1328, R3HDM1, ZKSCAN2, HGS, NUAK2, ZNF587B

Column: pcbi.1010761.s009.xlsx-Fib_GEMs-V3015
Genes (18): ZNF776, KMT5B, WDSUB1, ZNF236, LAMA4, ACTA2, NAP1L2, FABP3, NUP58, ADAMTS5, ZNF726, PGM2L1, ZNF394, REC8, FLCN, LGALS3BP, KCTD7, MVB12B

Column: pcbi.1010761.s009.xlsx-Fib_GEMs-V3016
Genes (17): SUPV3L1, HDAC4, CMTM4, CYRIA, HNRNPUL2, GAB1, ZNF407, FAM117B, LIN37, OSBPL10, TFRC, WDR44, NOD2, DUSP28, PDS5B, ZNF76, IRF2BP2

Column: pcbi.1010761.s009.xlsx-Fib_GEMs-V3017
Genes (16): TOP3B, XKR8, CCL8, RAPGEF3, LAG3, CD69, XPA, TMEM62, VPS54, SLC4A7, ZNF502, APP, TFR2, TRIM23, RAMP1, UBE2Q1

Column: pcbi.1010761.s009.xlsx-Fib_GEMs-V3018
Genes (16): CCDC126, ADAT1, FCSK, DCAF15, TIMP2, ZBTB34, NR2F2, RECK, MAP3K3, PSMA6, TNFRSF10D, ZNF407, ELL, PLAGL1, SMIM14, GRB10

Column: pcbi.1010761.s009.xlsx-Fib_GEMs-V3019
Genes (18): CWC25, SGK3, ETV3, NCOA6, SGSM2, DCP1A, EML3, RCOR3, ZMYM3, CNN3, CD40, CCNYL1, PCED1B, HEATR3, TEP1, TMEM191B, RASSF4, CHORDC1

Column: pcbi.1010761.s009.xlsx-Fib_GEMs-V3020
Genes (18): UBA7, APOBEC3G, KLRD1, CRYAB, SPNS3, FNDC3B, ZIK1, TP53INP1, HECA, CORO1C, CCL5, PAQR3, HSPA6, ZNF554, ITFG1, NCOA4, RFLNB, GDAP2

Column: pcbi.1010761.s009.xlsx-Fib_GEMs-V3021
Genes (17): PPP1R3F, RAB1B, MICA, ORMDL3, FOXJ2, TRIM66, RNF170, PTPN12, STXBP5, PDZK1IP1, NADK, AJM1, RPRD1B, MAP3K10, TIA1, LYRM7, RCBTB1

Column: pcbi.1010761.s009.xlsx-Fib_GEMs-V3022
Genes (16): OPRL1, WDFY3, BOLA2B, ZNF282, LRRC37B, FGFBP3, GTF3C1, LMCD1, PRDX1, ZGLP1, PREX1, LBH, MAML1, ZNF264, NCKAP5L, ANGPTL4

Column: pcbi.1010761.s009.xlsx-Fib_GEMs-V3023
Genes (19): STRBP, RAP1GAP2, ATG7, SMAD5, ZNF592, PPP1R21, ZNF680, WDTC1, EREG, PCIF1, APBA2, STRN3, NPTN, LRIG2, GSTM3, CD24, MPP1, RFNG, NRF1

Column: pcbi.1010761.s009.xlsx-Fib_GEMs-V3024
Genes (16): CHMP6, GPR15LG, EBI3, TBC1D4, EDN2, GNA13, CRY1, MCOLN1, HIVEP2, ARMH3, KRIT1, WDR11, PROB1, JMY, ZBED4, FGFBP3

Column: pcbi.1010761.s009.xlsx-Fib_GEMs-V3025
Genes (18): HHAT, FAM76B, PDLIM4, SNAP47, SUN1, ASCL2, RTP4, ZNF780B, SEC31B, RNF157, GAB2, TGFBRAP1, CCDC144A, PDE1B, SNX27, ACTN1, ENC1, CHKB

Column: pcbi.1010761.s009.xlsx-Fib_GEMs-V3026
Genes (18): USP25, ZNF234, LRCH3, IGFBP3, ACAT1, TXNDC16, TMCC3, ZNF559, GGA2, CCDC102B, FYCO1, MTMR3, KDM3B, ARHGEF6, MAGT1, MYBL1, SLC38A12, ZNF778

Column: pcbi.1010761.s009.xlsx-Fib_GEMs-V3027
Genes (18): IKZF4, ZBTB18, PTER, CARD11, OTUD7B, TBP, PIF1, HBEGF, NAP1L3, KANK3, PIGG, IGFBP6, EMP2, PTPN9, WDR73, SYNE2, JAZF1, ZNF76

Column: pcbi.1010761.s009.xlsx-Fib_GEMs-V3028
Genes (16): TSPAN7, TP53INP2, SH3YL1, DOCK10, POLL, MAST3, FXYD1, DST, CENPT, ZNF345, EPB41L3, FRS3, SPTBN1, RNF135, H2AC6, CCNB2

Column: pcbi.1010761.s009.xlsx-Fib_GEMs-V3029
Genes (19): ZNF234, AHI1, SCYL3, CARMIL2, MAN2B1, C2orf76, ZFP62, SNAI2, ANKRD37, RPA1, ATXN7L2, PRRT2, MBD6, GSN, ZNF347, IPO8, TUBB6, DYNLL2, FOXO4

Column: pcbi.1010761.s009.xlsx-Fib_GEMs-V3030
Genes (15): OSBPL7, CNOT8, ARHGEF7, GPCPD1, VIPR1, ETFDH, CDK5RAP1, LST1, NAA16, ZNF780B, THUMPD1, THAP1, RB1, CDAN1, MAPK14

Column: pcbi.1010761.s009.xlsx-Fib_GEMs-V3031
Genes (17): JDP2, XRCC4, PTPRE, PGAP3, SLC43A2, ATXN7L2, LGALS3, ATG2B, RABL2B, TMEM60, TARBP1, CDC14A, ZNF708, RPA4, PTGIR, CSNK1G3, SLC10A7

Column: pcbi.1010761.s009.xlsx-Fib_GEMs-V3032
Genes (17): TMTC1, PNPLA6, ZBTB10, IGFBP7, KCTD21, GPR65, ZBTB2, PTGR3, TM7SF2, ZNF671, TRIM13, CUL2, TATDN2, E2F3, C19orf33, CDKN2AIP, ZNF546

Column: pcbi.1010761.s009.xlsx-Fib_GEMs-V3033
Genes (17): SNX29, FAABTP, SH2D2A, H2AC20, MIA3, ABCG1, SLC25A30, FAM184A, OASL, SLC36A1, AMFR, ZNF506, DAAM1, APAF1, LOXL1, MIOS, GOLGA4

Column: pcbi.1010761.s009.xlsx-Fib_GEMs-V3034
Genes (18): APCDD1, USP22, SAXO6, ZNF484, CLEC14A, FOXP4, SACM1L, ZDHHC17, ASB8, TPRG1, ZNF512, GPR15LG, ABHD13, PEX6, RBSN, PELI1, SAMD9L, NAF1

Column: pcbi.1010761.s009.xlsx-Fib_GEMs-V3035
Genes (19): ST6GAL1, SKIC2, ATAD2B, ZFP62, KCNE4, LTA4H, YTHDC2, PEX6, PTCH2, RBM48, BCL2, ZNF567, RPRD1B, VCPIP1, RASD1, JAK3, PGM2L1, RHBDF2, AQR

Column: pcbi.1010761.s009.xlsx-Fib_GEMs-V3036
Genes (15): SLC25A44, MAN2B2, ZKSCAN3, PTGDS, HSPA2, PTGES, ZNF430, RRAS2, GTF2IRD2, CRIP2, LRRK2, DENND6B, ADAMTS4, PPP1R10, MEI1

Column: pcbi.1010761.s009.xlsx-Fib_GEMs-V3037
Genes (17): ARL17A, UNKL, IRF2BP2, C1GALT1, MAP3K7CL, ABHD14A, TMED8, BOD1L1, SPRY1, NOCT, MED23, SYT11, SMG7, PIGB, RPL3, ZNF641, TRIM21
